Gene lists read by software from the paper's tables and supplementary files (Rummagene). Names were converted to human gene symbols, whatever the organism studied; row order is not kept.

Genes (117): CRB1, CAPRIN1, PXMP2, HNRNPUL1, NUCLEOLIN, SMG1, CCBE1, LRRK1, FLNB, MAPKBP1, VCL, CTNNB1, KIF11, CHUK, KIAA0753, FRYL, ARAF, CEBPD, RIMKLB, TRIP12, CFAP44, LYST, OR5K2, U2SURP, IDE, EXOSC10, SEPTIN7, FOCAD, KCP, GANAB, CSE1L, KANK2, TPX2, NUMA1, SLC3A1, PCDH17, MIS18A, CASP3, CEP350, MTERF1, RAF1, C14orf132, KIFC3, SECISBP2, APP, SCAI, CNTRL, BCLAF1, ELOC, NINJ2, LYAR, APBB1, SLC4A7, BLTP1, HERC4, HDLBP, TMEM50A, ZFHX2, SCN10A, CWF19L2, KLHL10, TUT4, UBA6, TRIM42, TNIP3, NAV3, PRRC2A, DCST1, SF3B3, AKAP8, SWT1, BOD1L1, AHSA1, ZIK1, ATP11A, NUP93, LRATD1, DDX21, PASD1, SLC22A11, HNRNPU, SMOC1, THRAP3, PRDM15, CDK12, ASTN2, NONO, TTPAL, MYH9, PSMD1, SKIC3, DPM2, DOK6, FLNC, TTBK2, IPO8, ASB18, PRKCE, CASP1, GART, ALDH1A2, DEPDC7, AHCTF1, HDX, OGT, FAM13A, FLNA, TRANK1, GEMIN4, SFPQ, ANK2, ASH1L, SNX17, MICALL1, TAB3, RBM10, GCN1
Column: mmc2.xlsx-Sheet1-Gene

Paper: PMC11609372
